Paper: PMC9189974
Source: Rummagene, which extracts columns of genes from supplementary tables. Genes are given as human symbols even where the study used another organism, and not in the table's order.

Column: dyab274_supplementary_data.docx-0-Label
Caption: proteins are involved in tumour immunity, chemotaxis, vascular and tissue remodelling, apoptosis and autophagy (**Supplementary Table S1**)  Click here for additional data file
Genes (75): ADGRG1, IL13, CSF1, CXCL9, ARG1, ICOSLG, CCL20, CXCL12, TNFRSF4, CCL17, ANGPT2, GZMB, TNFSF14, CCL23, FGF2, CXCL8, TEK, CA9, GZMA, IL21, CASP8, HGF, CD244, CXCL10, CCL3, CD40LG, CRTAM, TNFRSF9, IL12RB1, CD5, PTN, EGF, CX3CL1, CCL4, CXCL5, DCN, NOS3, NCR1, CCL7, LAMP3, VEGFC, CD4, PDCD1, CXCL1, TNF, CD40, TNFRSF12A, CD83, GZMH, VEGFA, IL5, TNFRSF21, CD28, MMP7, IL7, CCL2, ADA, CCL19, TNFSF10, KDR, IL6, TNFSF12, PGF, CXCL13, IL33, KLRD1, IL18, CD70, IL10, CD27, IL2, IL4, CD8A, MMP12, CXCL11

Column: dyab274_supplementary_data.docx-1-Label_group
Caption: proteins are involved in tumour immunity, chemotaxis, vascular and tissue remodelling, apoptosis and autophagy (**Supplementary Table S1**)  Click here for additional data file
Genes (77): CCL19, IFNG, CCL3, CCL17, IL13, EGF, IL33, PDCD1LG2, TNFRSF12A, HGF, ADA, FGF2, CD8A, LAMP3, IL18, GZMH, CD70, TNFRSF21, CD83, CD4, CXCL10, CXCL1, CD5, MMP12, NCR1, PGF, CSF1, TNFRSF4, IL4, CD274, IL5, ARG1, CXCL13, IL6, CXCL5, CCL20, IL21, CXCL8, GZMB, CD27, TNFSF12, CD244, IL7, CA9, IL2, CXCL9, ANGPT2, CCL4, VEGFC, TNFSF14, CXCL11, CX3CL1, CRTAM, TEK, CCL23, IFNB1, CD28, IL10, CASP8, NOS3, PTN, KLRD1, GZMA, KDR, TNF, CD40LG, DCN, TNFSF10, TNFRSF9, ADGRG1, IL12RB1, ICOSLG, PDCD1, CXCL12, CD40, MMP7, VEGFA

Column: dyab274_supplementary_data.docx-2-Protein
Caption: proteins are involved in tumour immunity, chemotaxis, vascular and tissue remodelling, apoptosis and autophagy (**Supplementary Table S1**)  Click here for additional data file
Genes (40): CCL17, CSF1, ARG1, GZMA, CCL3, FGF2, CD8A, CCL4, DCN, CCL19, CD40, GZMH, CD70, CXCL11, CCL20, GZMB, CX3CL1, CA9, CXCL12, CD40LG, CD5, CASP8, CD244, CXCL1, CXCL13, HGF, CXCL9, CD83, CD4, CD28, ADGRG1, CRTAM, CXCL5, ANGPT2, EGF, CCL23, ICOSLG, CXCL10, CD27, ADA

Column: dyab274_supplementary_data.docx-2-Protein_1
Caption: proteins are involved in tumour immunity, chemotaxis, vascular and tissue remodelling, apoptosis and autophagy (**Supplementary Table S1**)  Click here for additional data file
Genes (35): IL33, IL10, PGF, NOS3, VEGFA, IL7, IL18, IL21, MMP7, IL6, IL5, CCL7, TNFRSF9, TNFSF14, TNF, VEGFC, CXCL8, PDCD1, KDR, TEK, KLRD1, TNFRSF12A, TNFRSF4, PTN, LAMP3, IL4, TNFSF10, TNFSF12, MMP12, CCL2, IL13, NCR1, IL12RB1, TNFRSF21, IL2

Column: dyab274_supplementary_data.docx-3-Unnamed_0; dyab274_supplementary_data.docx-4-Unnamed_0; dyab274_supplementary_data.docx-6-Unnamed_0; dyab274_supplementary_data.docx-8-Unnamed_0
Caption: proteins are involved in tumour immunity, chemotaxis, vascular and tissue remodelling, apoptosis and autophagy (**Supplementary Table S1**)  Click here for additional data file
Genes (76): CD28, ICOSLG, GZMA, CD83, CCL3, FGF2, CXCL9, HGF, CD40LG, CD5, CX3CL1, CD244, CD27, MMP12, TNFRSF21, ADGRG1, IL18, IL4, DCN, VEGFA, CXCL13, PDCD1, TNF, CA9, CXCL5, IL12RB1, CCL23, CD4, IL33, TNFRSF9, IL13, ADA, CCL20, CCL19, TNFRSF4, CD8A, GZMB, CASP8, NOS3, VEGFC, NCR1, CXCL11, TNFRSF12A, CD40, PGF, TNFSF14, CXCL10, IFNG, CCL4, CD70, IL6, PDCD1LG2, PTN, KLRD1, ARG1, CXCL12, EGF, CD274, TEK, TNFSF12, MMP7, IL7, CXCL8, IL2, CSF1, KDR, IL5, ANGPT2, TNFSF10, IFNB1, IL10, CXCL1, CCL17, LAMP3, GZMH, CRTAM

Column: dyab274_supplementary_data.docx-7-Unnamed_0
Caption: proteins are involved in tumour immunity, chemotaxis, vascular and tissue remodelling, apoptosis and autophagy (**Supplementary Table S1**)  Click here for additional data file
Genes (75): NOS3, DCN, ADA, GZMB, CXCL5, IL4, CD70, CXCL10, CRTAM, CXCL8, VEGFC, CD28, CXCL11, TNFRSF21, CXCL1, CD83, PDCD1, IL33, EGF, IL12RB1, IL6, CCL4, CX3CL1, LAMP3, CD8A, CCL3, ANGPT2, CD27, GZMA, KDR, CASP8, ARG1, HGF, CCL20, CD40LG, TNFRSF4, CXCL9, ADGRG1, GZMH, CXCL13, MMP7, CCL19, IL18, CA9, IFNB1, TEK, NCR1, CD40, CCL23, PTN, IFNG, CD4, PGF, TNF, CXCL12, IL10, KLRD1, CCL17, CD244, FGF2, CSF1, IL5, MMP12, ICOSLG, TNFSF10, TNFRSF12A, PDCD1LG2, CD5, VEGFA, TNFRSF9, TNFSF14, TNFSF12, IL2, CD274, IL7

Column: dyab274_supplementary_data.docx-9-Unnamed_0
Caption: proteins are involved in tumour immunity, chemotaxis, vascular and tissue remodelling, apoptosis and autophagy (**Supplementary Table S1**)  Click here for additional data file
Genes (26): CRTAM, IL2, TNF, CD4, CD40, ARG1, IFNB1, LAMP3, KLRD1, CXCL13, CD8A, CCL7, CCL23, IL6, ADGRG1, IL5, CCL3, ICOSLG, ANGPT2, IL18, TNFRSF21, MMP7, CD244, CCL19, HGF, IL4

Column: dyab274_supplementary_data.docx-10-Unnamed_0
Caption: proteins are involved in tumour immunity, chemotaxis, vascular and tissue remodelling, apoptosis and autophagy (**Supplementary Table S1**)  Click here for additional data file
Genes (12): IL4, ARG1, IL6, CD8A, CCL3, LAMP3, IL18, IFNB1, CCL23, CCL7, ANGPT2, IL2

Column: dyab274_supplementary_data.docx-12-Unnamed_0
Caption: proteins are involved in tumour immunity, chemotaxis, vascular and tissue remodelling, apoptosis and autophagy (**Supplementary Table S1**)  Click here for additional data file
Genes (52): PTN, CSF1, PDCD1, FGF2, CD5, IL18, CD40LG, CD27, ARG1, IL13, CCL20, CCL7, FASLG, CD8A, CCL8, LAMP3, CXCL8, CD83, TNFRSF12A, TNFRSF4, CD70, CCL23, GZMA, TNFSF10, IFNB1, IL5, IL33, HGF, CD4, CA9, TNFRSF9, CXCL1, TNFRSF21, CRTAM, CD28, IL4, IL2, IL10, CCL3, NCR1, VEGFC, CXCL9, CX3CL1, PDCD1LG2, PGF, ADGRG1, ANGPT2, CXCL10, MMP12, MMP7, CD40, IL6
